Gene lists read by software from the paper's tables and supplementary files (Rummagene). Names were converted to human gene symbols, whatever the organism studied; row order is not kept.

Genes (6): C4A C6 C2 ACKR2 DIO2 C9
Column: pharmacy-09-00076.nxml--Question
Caption: p-values of 0.010 and 0.001 with age (> 54 Y/O) and gender (female), respectively (**Table 4**)  Association of demographic characteristics with level of knowledge and awareness of ≥60%AgeC2C4C6C9D2D6

Paper: PMC8167613
